Paper: PMC11432445
Gene lists read by software from the paper's tables and supplementary files (Rummagene). Names were converted to human gene symbols, whatever the organism studied; row order is not kept.

Column: ijms-25-10115.nxml-Table_1-Gene
Genes (6): AKT2, AKT1, GAPDH, PIK3R1, MAPK3, MAPK1
